Source: Rummagene, which extracts columns of genes from supplementary tables. Genes are given as human symbols even where the study used another organism, and not in the table's order.

Genes (12): MT-ND1, MT-ND2, MT-ND3, MT-ND4, MT-ND4L, MT-ND5, MT-ND6, NDUFS1, NDUFS3, NDUFS7, NDUFS8, NDUFV2
Column: BCJ-480-319.nxml--Bos_taurus
Caption: of the PA can be assigned to the N- (NADH-binding) and Q- (quinone-binding) modules (**Table 1**)  Core subunits of complex I51 kDaNDUFV2NDUFS149 kDaNDUFS3NDUFS8NDUFS7ND1ND3ND6ND4LND2ND4ND5

Paper: PMC10212512
